Source: Rummagene, which extracts columns of genes from supplementary tables. Genes are given as human symbols even where the study used another organism, and not in the table's order.

Genes (5): EFNB1 EPHA2 EPHB4 KIDINS220 MID1
Column: ijms-23-05171.nxml--EPH_Ephrin_Target
Caption: researchers to develop therapeutic interventions that target the EPH/ephrin signaling pathway, as shown in **Table 3**  Chemotherapeutic agents targeting the EPH/ephrin axis that have been proposed for the treatment of bone and soft tissue sarcomasEPHA2OSEWSCHSARMSEPHB4ARMSOSephrin-B1

Paper: PMC9100911
